Paper: PMC12339676
Gene lists read by software from the paper's tables and supplementary files (Rummagene). Names were converted to human gene symbols, whatever the organism studied; row order is not kept.

Column: 41598_2025_13532_MOESM2_ESM.xlsx-S1D_CRISPR-KO-Screen-Unnamed_1
Genes (43): ARID1A, ATF3, BACH2, BATF, BCL11B, BCL6, BTLA, CBLB, CCR7, CD244, CERS6, CTLA4, DNMT1, EOMES, FOXO1, FOXP1, HAVCR2, HIF1A, ID2, ID3, IKZF2, KDM4A, LAG3, LEO1, NFATC1, NR1D2, PAF1, PDCD1, PPP3CC, PRDM1, RTP4, SETBP1, SIN3A, SOX2, SOX4, STAT1, TBX21, TCF7, TIGIT, TOX, TOX2, VHL, ZEB2
